Paper: PMC12361015
Source: Rummagene, which extracts columns of genes from supplementary tables. Genes are given as human symbols even where the study used another organism, and not in the table's order.

Column: 13568_2025_1930_MOESM5_ESM.xlsx-table_S4-Unnamed_12
Genes (43): ACOXL ADAMTS14 ADGRF3 ANKRD44 CACHD1 CADM2 CAMSAP3 CEP55 CNTNAP2 CRADD CSMD1 CTXND1 FHOD3 GALNT14 GCNT1 GLT1D1 GRM5 HSF2BP IL17RC INPP5D KIAA0040 LRRC4C LSM5 LTBP1 MALRD1 MCF2L NHLRC2 PALM PARPBP PTPRD PTPRE RAI14 RAP1A RAP1GAP2 RIMBP2 ROBO1 SDR42E2 SLC35C1 SPSB1 TMEM41B TTC39B ZEB2 ZNF770

Column: 13568_2025_1930_MOESM6_ESM.xlsx-table_S5-Unnamed_12
Genes (53): ABLIM1 ACOXL ADAMTS17 ADGRF3 ADNP ALX4 ANKRD44 ANKS4B ATP2B2 CDH26 CLASP1 CRADD CYP46A1 CYP7B1 DCLRE1A DENND2C DNAH11 FBN2 FKBP15 FOXP4 GFI1B GFRA2 HEMK2 IL19 KIAA0040 KIAA0930 LAMA2 LRRC4C MCM6 MCTP2 NDUFA8 NIBAN1 NKAIN2 NRP2 NUBPL OR10G3 PCTP PEX14 PLA2G4A POR PRKCQ PRR16 ROBO2 SCAND3 SEPTIN9 SLC67A1 SOX13 SYT6 TENM4 TP63 XRN1 ZEB2 ZNF770

Column: 13568_2025_1930_MOESM7_ESM.xlsx-table_S6-Unnamed_12
Genes (42): ADCY10 ADGRL3 ALX4 CDK14 CDK20 COL25A1 COLEC11 CRPPA DCDC2 DDX47 EDIL3 HEMK2 HIVEP3 HSF2BP INPP5D IRAG1 KIAA0930 KMT5C LAMA2 LHFPL2 MAP3K19 NCKAP5 NLGN1 OR2V2 PARPBP PCDH7 PDE1C PFKFB3 PKHD1 PLEKHA2 PLEKHG1 PREX2 PRR16 RAP1GAP2 SGCG SIAH3 SORCS2 SOX13 TMEM41B TP63 TTC23L TTC39B

Column: 13568_2025_1930_MOESM8_ESM.xlsx-table_S7-Unnamed_12
Genes (29): ADAMTS17 ATF6 ATP2B2 CAB39 CCDC3 CSMD1 DKK3 DPP6 FKBP15 FRMD4A GSE1 LIMA1 MAMSTR MINDY4B NID2 NTSR1 OPCML PCTP PDE10A PDE8A PHACTR1 PRKG1 PRSS27 SH3D19 SLC67A1 SPEF2 STAT4 TEK TENM2
